Paper: PMC11497097
Source: Rummagene, which extracts columns of genes from supplementary tables. Genes are given as human symbols even where the study used another organism, and not in the table's order.

Column: mmc1.docx-1-Gene_name
Genes (12): BMP2 CCL20 CXCL2 CXCL3 CXCL5 CXCL8 CXCR1 CXCR2 GAPDH IL11 IL6 LIF
